Paper: PMC8333035
Gene lists read by software from the paper's tables and supplementary files (Rummagene). Names were converted to human gene symbols, whatever the organism studied; row order is not kept.

Column: BJR-10-459.nxml--Genes
Caption: were determined by the 2-ΔΔCt method. The sequences of all primers are shown in **Table I**  Sequences of primers used for quantitative real-time polymerase chain reactionSIRT6COL2A1ACANMMP-13ADAMTS4U6GAPDH
Genes (6): ADAMTS4, ACAN, GAPDH, COL2A1, MMP13, SIRT6
